Paper: PMC4659597
Source: Rummagene, which extracts columns of genes from supplementary tables. Genes are given as human symbols even where the study used another organism, and not in the table's order.

Column: pone.0143092.s004.docx-2-AKT1
Caption: and neck cancers (all squamous cell carcinomas) metastasizing to the lungs (Table A in **S1 File**)  Supplemental tables A-F.(DOCX)  Click here for additional data file
Genes (8): AKT2, AKT3, ALK, APC, ARAF, ARID1A, ASCL4, ATM

Column: pone.0143092.s004.docx-2-AXL
Caption: and neck cancers (all squamous cell carcinomas) metastasizing to the lungs (Table A in **S1 File**)  Supplemental tables A-F.(DOCX)  Click here for additional data file
Genes (9): BCL11A, BCL2L1, BRAF, CBL, CCND1, CDK4, CDK6, CDKN2A, CDKN2B

Column: pone.0143092.s004.docx-2-CREBBP
Caption: and neck cancers (all squamous cell carcinomas) metastasizing to the lungs (Table A in **S1 File**)  Supplemental tables A-F.(DOCX)  Click here for additional data file
Genes (9): CRKL, CSMD1, CTNNB1, CUL3, EGFR, EPHA3, ERBB2, ERBB4, EYS

Column: pone.0143092.s004.docx-2-FAM123B
Caption: and neck cancers (all squamous cell carcinomas) metastasizing to the lungs (Table A in **S1 File**)  Supplemental tables A-F.(DOCX)  Click here for additional data file
Genes (9): FBLN2, FBXW7, FGFR1, FGFR2, FGFR3, FGFR4, FOXP1, HRAS, KEAP1

Column: pone.0143092.s004.docx-2-KIT
Caption: and neck cancers (all squamous cell carcinomas) metastasizing to the lungs (Table A in **S1 File**)  Supplemental tables A-F.(DOCX)  Click here for additional data file
Genes (8): KRAS, LMTK2, LRP1B, MAP2K1, MCL1, MET, MTOR, MYC

Column: pone.0143092.s004.docx-2-NF1
Caption: and neck cancers (all squamous cell carcinomas) metastasizing to the lungs (Table A in **S1 File**)  Supplemental tables A-F.(DOCX)  Click here for additional data file
Genes (9): NFE2L2, NOTCH1, NOTCH2, NOTCH3, NOTCH4, NRAS, PDGFRA, PDYN, PIK3CA

Column: pone.0143092.s004.docx-2-PPP2R1A
Caption: and neck cancers (all squamous cell carcinomas) metastasizing to the lungs (Table A in **S1 File**)  Supplemental tables A-F.(DOCX)  Click here for additional data file
Genes (9): PTEN, PTPRD, RAF1, RB1, RBM10, REL, RET, ROS1, SMAD4

Column: pone.0143092.s004.docx-2-SMARCA4
Caption: and neck cancers (all squamous cell carcinomas) metastasizing to the lungs (Table A in **S1 File**)  Supplemental tables A-F.(DOCX)  Click here for additional data file
Genes (9): NSD3, SOX2, STK11, TNFAIP3, TP53, TP63, TSC1, U2AF1, VGLL4
